Paper: PMC6147468
Gene lists read by software from the paper's tables and supplementary files (Rummagene). Names were converted to human gene symbols, whatever the organism studied; row order is not kept.

Column: pone.0204073.s006.xlsx-S4_table-S4_Table_Case_spesific_variants_in_ROH_regions
Caption: regions and eight missense and eight splice-region variants in eleven different genes were identified (**S4 Table**)  Case specific variants in ROH regions.(XLSX)  Click here for additional data file
Genes (7): SYNE4 INPP5E IRGQ CAPNS1 CYP2S1 SHKBP1 LTBP4
